Source: Rummagene, which extracts columns of genes from supplementary tables. Genes are given as human symbols even where the study used another organism, and not in the table's order.

Genes (31): ACSL1, AXL, BCL2, BIRC5, CCND1, CCNE2, CD44, CDK4, CDK6, CTNNB1, E2F3, JAG1, LDHA, LEF1, LRP6, MAP2K1, MET, MTA2, MYB, MYC, MYCN, NANOG, NOTCH1, PDGFRA, RRAS, SIRT1, SOX2, TPD52, WNT1, WNT3, YY1
Column: fgene-03-00120.nxml--Gene
Caption: Table **1**  Gene products directly repressed by miR-34aCDK4CCNE2CCND1CDK6BCL2SIRT1YY1BIRC5JAG1WNT1NOTCH1LEF1WNT3CTNNB1LRP6MTA2TPD52AXLMYCNCD44NANOGSOX2METMAP2K1RRASPDGFRAE2F3MYBMYCACSL1LDHAIMPDH

Paper: PMC3387671
